Paper: PMC12877747
Source: Rummagene, which extracts columns of genes from supplementary tables. Genes are given as human symbols even where the study used another organism, and not in the table's order.

Column: cd-24-0813_supplementary_table_7_suppst7.xlsx-C274-gene
Genes (190): A2M, AAAS, ABCA13, ABCA2, ABCC11, ABCG5, ACADM, ACTN2, ADGB, ADGRF4, ALG12, AMOTL1, ANKFY1, ANKRD30B, ANO5, APC, ARHGAP20, ARID1A, ATP13A4, BCAM, BPI, BRINP3, C2CD3, CACNA2D3, CCDC172, CCDC185, CCDC28B, CCNB3, CDC123, CDH1, CEP57, CEP89, CHRNA4, CHRND, CKAP4, CLDN17, CLEC16A, CLXN, COL11A1, COL4A3, COL5A1, CREM, CSMD3, CUBN, CUX1, CYBB, CYP11A1, CYP2S1, DDX11, DIAPH2, DMD, DMRT3, DNAAF8, DNAH8, DOK5, DSPP, DUOX1, EXOC6, F13B, FAM110B, FBN2, FCGBP, FICD, FOXG1, FSD2, FXYD3, GABRB3, GANC, GJA5, GLI3, GOLGA6L2, GOLIM4, GRIN1, HDAC4, HECW1, HIPK2, HMCN1, HMG20A, HOXD8, HPS1, HTRA1, HYDIN, IKBIP, IL32, IPO9, KASH5, KAT6B, KCNIP4, KCNQ5, KRAS, KRTAP5-1, LIPT1, LRFN3, LRRK2, MAMLD1, MAP1B, MAP3K13, MAP6, MEP1A, MKRN2, MOCS3, MTMR8, MUC12, MUC16, MYO15A, MYO16, MYO5A, NCBP1, NFAT5, NFATC2, NIPBL, NME9, NSDHL, OR1B1, OR3A1, PCDH19, PHYH, PKD1L1, PLCB1, PLEKHG1, PLEKHH2, POU3F1, PPARD, PRDM2, PRKRIP1, PRPF40B, PRSS55, PSME4, PTPRS, R3HDM2, RBMXL3, RELN, RNF150, RNFT2, ROR2, RPP30, RSPH14, RYR2, SART1, SCD, SDK1, SEMA3E, SEMG1, SKIC3, SLC22A17, SLC24A4, SLC25A13, SLC25A53, SLC4A3, SLITRK1, SLX4IP, SMYD2, SOX11, SPATA3, SPTA1, STAB2, STAP2, STAT2, STON2, SUCO, SUGP2, SYNJ2, SYP, TAGAP, TECRL, TENT5D, THSD7A, TLR8, TNFSF14, TPH2, TRIB2, TRIB3, TSHZ3, TSKS, TTN, TUBB1, UBR4, USP40, VCP, VXN, WFS1, ZC3H18, ZDHHC11B, ZFHX2, ZFHX4, ZFP42, ZNF23, ZNF404, ZNF76, ZNF813

Column: cd-24-0813_supplementary_table_7_suppst7.xlsx-C277-gene
Genes (306): ABCA4, ABCB11, ABL2, ACE2, ACTR8, ADAMTS13, ADAMTSL3, ADCY5, AGO1, AK9, ALK, AMER1, ANK1, APC, ARMC10, ASAH2, ATG3, ATP1A3, ATP2B3, ATP4A, ATRX, ATXN2L, ATXN3, BAG5, BIRC6, BLTP3A, BNC2, BOK, BRD8, BRINP2, C10orf105, C6orf118, C6orf52, C8orf58, CACNA1E, CALML6, CAMK2B, CCDC22, CCR10, CCR6, CDC6, CDK5RAP1, CEP192, CEP83, CES2, CFHR5, CHD1, CHRNA1, CHRNA2, CHRNA3, CIT, CLTCL1, CNKSR2, COL12A1, COL19A1, COL4A1, COL5A1, CPB1, CREB5, CRNKL1, CROCC, CSAD, CST5, CUX2, CYRIB, DAGLB, DBN1, DCBLD2, DCHS2, DCP1B, DCTN5, DDX24, DIDO1, DIO2, DIS3, DLG4, DLL1, DLL3, DNAH1, DNAH7, DOCK10, DPYSL3, DTX1, EFNB2, EHD2, ENPP2, EOGT, EPHA5, ERICH6B, ERN1, EXOC5, EYS, FAM178B, FAM228A, FAT1, FAT3, FERMT1, FHIT, FNDC1, FOXC1, FOXI2, FSCN1, FYRD1, GABRQ, GCM2, GGA2, GHSR, GLRB, GPR37L1, GSDMD, GTF2F1, GTF2H3, GYPA, HARS2, HDGFL2, HINT3, HIPK4, HSD17B6, HUWE1, IER5L, IFI30, IFI44L, IGF2R, IGFBP3, IGFBP5, INTS2, IRF5, JAKMIP1, JAM3, KCNAB3, KCNH2, KCNJ14, KCNK12, KDM4C, KDR, KIAA0586, KIAA1210, KLKB1, KRAS, LAMA1, LAMB4, LBHD1, LDB2, LHFPL3, LHX5, LILRB4, LONP1, LRFN4, LRP10, LRP2, LRRC1, LRTM2, LRTM3, LYPD3, MACF1, MAGEB3, MAMLD1, MAN2B1, MAP7D2, MARCHF4, MC2R, MCHR2, MCM4, MCPH1, METAP2, MGAM, MIEF1, MMEL1, MOGS, MPRIP, MRAS, MS4A10, MUC16, MUC19, MYH3, MYL2, MYO18A, N4BP1, NCAM2, NDUFA5, NEB, NFX1, NLGN3, NLRP5, NLRP6, NPHS1, NUDCD2, OBSCN, ODAD3, OR1A1, OR51M1, OR52K1, OXT, PAK5, PARP8, PAX1, PAX7, PCDH17, PCDHGA8, PCID2, PCLO, PCNX1, PDE10A, PDHX, PEX14, PHACTR1, PHF10, PI4K2A, PIK3CA, PIWIL4, PKD1L2, PKLR, PKNOX2, PLCB4, PLXNA4, PLXNB3, POLR3A, POU2AF1, POU2F1, PRDM16, PRDM5, PRL, PRSS3, PRX, PTGR2, PTPN23, PTPRS, PYROXD1, RBMXL3, RGS7BP, RIMS4, RP1L1, RTKN, RYR1, RYR2, SACS, SAFB, SAMM50, SBK2, SCAP, SCN2A, SCN5A, SEC16B, SEL1L3, SEMA3B, SENP6, SKIC3, SLAMF1, SLC25A10, SLC38A6, SLC47A2, SLC49A3, SLC5A10, SLC5A7, SLC7A9, SLITRK1, SORBS1, SORCS1, SPATA31E1, SPMIP6, SPPL3, SS18L1, SSTR4, STAT6, SYNE1, TBPL2, TCEAL6, TDG, TET1, TIE1, TLN1, TLR8, TMEM116, TMEM14C, TMEM233, TMEM63A, TMPRSS11A, TMPRSS15, TPBG, TRIM64C, TRPA1, TRPM2, TRPV1, TSGA10, TSSK1B, TTYH3, TUBGCP2, USH2A, USP42, VASH2, VCAN, VDR, VIPR2, VSTM1, WDR72, WNT6, WSCD2, ZAN, ZC3H3, ZDHHC11B, ZDHHC5, ZNF423, ZNF534, ZNF800, ZNF835, ZSCAN12

Column: cd-24-0813_supplementary_table_7_suppst7.xlsx-C282-gene
Genes (77): ABCB6, ACP3, ALDH3B2, ALK, ANKRD36C, ANKRD52, APC, C10orf90, C5, CALD1, CBFA2T2, CCDC27, CNKSR2, CNTNAP2, CNTNAP5, COL14A1, COL15A1, COL23A1, COL6A3, CPSF3, CYP3A43, DCC, DEFB129, DOC2B, DPP6, ERICH6B, F7, FAM47B, FAT2, FCMR, FGD4, GK2, GLI3, GNAS, GRIA2, GSTA2, GXYLT1, HAO2, HAUS3, HDAC4, HECW1, KCNN3, KRAS, KYNU, LHCGR, LIG4, LRBA, LRCOL1, LRIG2, MAP4, MARK2, MKS1, MOV10L1, MYF5, MYO15A, NDUFS6, NLRP14, NPTX2, PADI1, PCDHA6, PDE11A, PLA2G6, POLR3A, PRKDC, PRR29, SACS, SCN7A, SLITRK3, SPATA31F1, SYCE1, TBC1D30, TMEM163, TSHZ2, USP40, XKR4, ZNF620, ZSCAN18

Column: cd-24-0813_supplementary_table_7_suppst7.xlsx-C288-gene
Genes (240): ABCA13, ABCB5, ABLIM2, ACSBG2, ACSM4, ACSS3, ADAM10, AGXT, AKR1C1, ALDH1L1, ALPG, ALPP, AMER2, AMER3, ANAPC2, ANKRD30B, AP1G2, APC, ARID2, ASIC5, ATF7, ATXN3, BCL11A, BMAL1, C19orf44, C2CD4A, CACNA1A, CACNA1E, CACNB2, CALU, CAV3, CCAR2, CCDC88A, CCDC89, CCM2L, CCNA1, CDH12, CDK11B, CFAP53, CFHR2, CFTR, CILP2, CLEC11A, CNOT1, CNTN4, CNTNAP4, COL12A1, COL13A1, COL24A1, COL5A1, COL6A1, COL9A2, COPS7A, CORO2A, CPB2, CPEB4, CPSF1, CPVL, CROCC, CRTAC1, CST8, CYP4F22, CYP4Z1, DACT2, DCLK1, DLL3, DNAH14, DNAH6, DNAI3, DOP1B, EEF2KMT, EPHB1, EPHB3, ERICH6, ESPN, EXOSC9, FAM186A, FAT4, FAXC, FBN3, FGD5, FGF1, FRMD4A, FUOM, GABRA5, GCN1, GDF10, GLB1L3, GOLGA6A, GPBP1, GPR149, GPR180, GPR83, GRM3, H2AC1, HDAC9, HFM1, HIPK2, HIVEP2, HTR2A, IGF2, IGFALS, IGSF1, INCENP, ITGA3, ITGAE, ITIH2, ITPK1, ITPR3, ITPRID1, JARID2, KBTBD13, KCND3, KDR, KIAA1755, KIF21B, KLK8, KRI1, KSR2, L3MBTL1, LAMA5, LARS2, LILRA1, LRP1, LRP1B, LRRC41, LRTM3, LSP1, MARK1, MMP8, MMRN2, MORN1, MSI1, MSRB1, MST1R, MTHFD1L, MTMR2, MTUS2, MUC16, MYLK, MYO1G, NCOR2, NEB, NRG2, NRSN1, NSMF, NTN3, NTNG2, NXPE3, OAZ3, OGT, OR1N2, OR51I1, OR6J1, OR6T1, OR6Y1, OR8I2, PACC1, PCDHAC2, PCDHGA8, PCLO, PCNX3, PDIA2, PDZD8, PGLYRP2, PHACTR3, PHKA2, PLCB3, PLEKHA6, PLEKHB2, PPOX, PRG3, PRKCZ, PRL, PRSS1, PTPN1, PTPRM, PXDNL, RABIF, RASGRP3, RBAK, REG3G, RFTN1, RILP, RNF212, RNF213, RPUSD2, SCN5A, SCN9A, SETD2, SGO1, SH3BGRL3, SHISAL2B, SKI, SLC26A5, SLC34A2, SLC35F3, SLC45A3, SLCO1B3, SLCO5A1, SMARCC1, SMTNL1, SP110, SPAG6, SRCAP, SRPX2, STAMBP, SYT3, TAS2R50, TDRD15, TENM4, TEX36, TGM4, TIE1, TMEM132C, TMEM200A, TMEM269, TPD52L3, TRIM66, TRPM5, TSPAN12, TTC29, TTN, TXNL4B, UBE4A, UBP1, UROC1, UTP6, UTRN, VAV1, VKORC1L1, VMAC, WDFY3, WT1, ZFHX4, ZFP36, ZFP42, ZFTRAF1, ZNF304, ZNF423

Column: cd-24-0813_supplementary_table_7_suppst7.xlsx-C319-gene
Genes (2077): A2M, A3GALT2, AAAS, ABAT, ABCA1, ABCA12, ABCA13, ABCA5, ABCA7, ABCB10, ABCB4, ABCB5, ABCB7, ABCC3, ABCC4, ABCC5, ABCC6, ABCE1, ABCF3, ABCG2, ABCG4, ABCG8, ABHD16B, ABL1, ABLIM1, ABRAXAS1, ABTB3, ACACA, ACACB, ACAD8, ACAN, ACAP3, ACCS, ACD, ACKR1, ACLY, ACO1, ACSL1, ACSS3, ACTA2, ACTMAP, ACTN1, ACTN3, ACTR1B, ACVR2A, ACVRL1, ADAM18, ADAM33, ADAM7, ADAMDEC1, ADAMTS13, ADAMTS2, ADAMTS20, ADAMTS4, ADAMTS9, ADCY1, ADCY2, ADCY6, ADCY8, ADGRE5, ADGRF3, ADGRG4, ADGRL3, ADRB3, ADSL, ADSS2, AEBP1, AFDN, AGAP1, AGAP3, AGBL2, AGBL4, AGR2, AGXT, AHCTF1, AHCYL1, AHSG, AIFM1, AIFM2, AIFM3, AIPL1, AJM1, AJUBA, AK2, AK7, AKAP11, AKAP13, AKAP6, AKAP8, AKAP9, AKNAD1, AKR1A1, AKR1D1, ALDH1A3, ALDH8A1, ALDOA, ALG5, ALKBH8, ALOX12B, ALOX5AP, ALPK3, AMOTL2, AMPH, ANAPC10, ANAPC2, ANK2, ANK3, ANKLE2, ANKRD10, ANKRD12, ANKRD13D, ANKRD26, ANKRD35, ANKRD42, ANKRD6, ANKS6, ANLN, ANO2, ANO3, ANXA10, ANXA13, ANXA2, ANXA6, AOAH, AP1B1, AP2A1, AP3B1, AP3D1, AP3M1, APBA1, APBB2, APC, APC2, APLNR, APOO, AQP1, AQP8, AQR, ARAP3, AREL1, ARFGAP1, ARFGAP3, ARG1, ARHGAP17, ARHGAP21, ARHGAP25, ARHGAP26, ARHGAP32, ARHGAP35, ARHGAP4, ARHGEF12, ARHGEF18, ARHGEF26, ARHGEF37, ARHGEF40, ARHGEF7, ARID1B, ARID5A, ARMCX3, ARMH2, ARSA, ARX, ASB15, ASH1L, ASIP, ASNS, ASPM, ASTN1, ASTN2, ASXL1, ATAD5, ATF7IP, ATG2B, ATG3, ATG7, ATM, ATP11A, ATP12A, ATP1A2, ATP1A4, ATP1B1, ATP2A1, ATP2B2, ATPSCKMT, ATRN, ATXN10, ATXN2L, ATXN7, AVPR1A, AXIN1, B3GALT1, B3GNT4, B3GNT5, B3GNT7, B4GALNT3, BABAM2, BACE2, BAHCC1, BAIAP2L1, BANK1, BAZ2A, BBS12, BCAT1, BCL3, BCLAF1, BCLAF3, BCO1, BCORL1, BCR, BDH2, BDP1, BICC1, BICDL1, BICRAL, BIRC2, BKGD, BLTP1, BMAL1, BMP1, BMPER, BMPR2, BMX, BNIP3L, BNIP5, BOC, BORCS8, BPNT1, BPNT2, BRAF, BRCA1, BRD1, BRD3, BRDT, BRF1, BRIP1, BRPF3, BTAF1, BTBD9, BTG2, C10orf90, C11orf16, C11orf87, C16orf96, C19orf38, C19orf44, C2CD2, C2CD3, C3, C3AR1, C5orf22, C5orf34, C6orf118, C7orf25, C8orf89, CA1, CA12, CA14, CACHD1, CACNA1E, CACNA1G, CACNA1S, CACNG6, CAD, CADPS, CALCRL, CALHM5, CALM2, CALU, CAMKK2, CAMLG, CAMSAP1, CAMSAP2, CAMSAP3, CAND1, CAP2, CAPN12, CAPN14, CAPN6, CAPN7, CAPRIN1, CARD11, CARTPT, CASP8AP2, CASP9, CATSPER1, CATSPERB, CATSPERT, CAVIN4, CBLC, CBX3, CC2D1A, CC2D2A, CCDC124, CCDC136, CCDC141, CCDC149, CCDC150, CCDC158, CCDC180, CCDC60, CCDC66, CCDC69, CCDC81, CCDC82, CCDC9, CCDC9B, CCL2, CCL24, CCNA1, CCNB3, CCNC, CCNE1, CCNI2, CCNT2, CCSER2, CCT2, CD163, CD1A, CD1E, CD5, CD58, CD93, CDC5L, CDC73, CDH10, CDH19, CDH23, CDH4, CDH8, CDHR2, CDHR3, CDHR4, CDK14, CDK16, CDK19, CDK2, CDK5RAP2, CDK8, CDKL5, CDKN2C, CDKN3, CDRT4, CDYL2, CELA3B, CELF2, CELSR1, CEMIP, CEP152, CEP164, CEP170, CEP250, CEP290, CEP350, CEP44, CEP72, CEP95, CERT1, CES1, CFAP126, CFAP46, CFAP57, CFAP73, CFAP91, CGNL1, CHADL, CHAT, CHCHD7, CHD2, CHD5, CHD7, CHMP6, CHRAC1, CHRNA2, CHURC1-FNTB, CIC, CIDEC, CILK1, CLASP1, CLASRP, CLCN3, CLDN9, CLEC14A, CLEC16A, CLEC4F, CLINT1, CLOCK, CLPP, CLRN1, CMPK1, CMTR2, CNBD2, CNDP1, CNGA3, CNGB1, CNOT12, CNR1, CNTN1, CNTN6, CNTNAP3B, CNTNAP5, COG3, COG5, COG6, COG8, COL11A1, COL13A1, COL15A1, COL16A1, COL17A1, COL1A1, COL22A1, COL24A1, COL4A1, COL4A2, COL4A4, COL6A1, COL6A2, COL6A5, COL6A6, COL7A1, COL8A1, COL9A1, COLQ, COMP, COPA, COPG1, COPRS, COPS7A, COPS7B, COQ3, COQ8B, CPAMD8, CPNE1, CPNE9, CPS1, CPZ, CR1, CRACD, CRAMP1, CREB3L1, CREB3L2, CREB3L4, CRISPLD1, CRNN, CSE1L, CSF1R, CSMD1, CSMD3, CSPG5, CSTF3, CTC1, CTCFL, CTLA4, CTNNBL1, CTNND2, CTRC, CUBN, CUL4A, CUX1, CWC27, CXCL12, CXorf58, CYB5R4, CYBB, CYLC1, CYP24A1, CYP27B1, CYP2C8, CYP2S1, CYP4V2, CYSRT1, DAAM2, DAD1, DAGLB, DAP3, DAPK1, DBX1, DCAF1, DCAF17, DCAF4L2, DCHS1, DCLK2, DCTN1, DDHD1, DDIT4L, DDX17, DDX3X, DDX46, DDX55, DDX60, DDX60L, DENND1B, DENND1C, DENND3, DENND4A, DENND4C, DENND6A, DEPDC1, DEPDC1B, DEPTOR, DERA, DGKH, DGKI, DGKZ, DGLUCY, DHRS7, DHX33, DHX34, DHX57, DIAPH1, DIAPH2, DIDO1, DIMT1, DIPK1C, DIS3, DIS3L, DISP2, DISP3, DLC1, DLG2, DLGAP1, DMRT2, DMXL1, DNAAF11, DNAAF5, DNAAF9, DNAH11, DNAH14, DNAH2, DNAH5, DNAH6, DNAH7, DNAH8, DNAJA1, DNAJC10, DNAJC13, DNAJC2, DNAJC28, DNAJC7, DNHD1, DNMBP, DNTTIP1, DOCK4, DOCK6, DOCK8, DOCK9, DOK3, DONSON, DOT1L, DPP3, DPP7, DPT, DPYD, DPYSL3, DRC12, DSC2, DSEL, DSG3, DSP, DST, DUOX1, DUS3L, DUSP16, DYNC1H1, DYNC1I1, DYNC1I2, DYNC2H1, DYRK3, DYSF, EDA, EDN2, EEF1D, EFCAB5, EFCAB7, EFCAB8, EFHB, EFNB1, EFNB2, EFR3A, EHD4, EID2, EIF3J, EIF4A2, EIF4B, ELAVL2, ELAVL4, ELF3, ELF4, ELL2, ELL3, ELOVL6, ELP1, EML6, EMSY, ENAM, ENTPD1, ENTPD7, EOMES, EP400, EPB41L3, EPB41L4A, EPB41L5, EPC2, EPHA1, EPHA5, EPHX1, EPOR, EPPK1, EPS8L2, ERAL1, ERBB4, ERCC3, ERCC6, ERICH6, ERP27, ERVV-1, ESCO1, ESF1, ESRP1, ESYT1, ETAA1, ETNK2, ETV1, ETV6, EVC2, EVI5L, EVPL, EXD2, EXOC3L1, EXOC6, EYA2, EYS, F11, F2, F2RL2, FABP4, FADS6, FAM114A1, FAM120C, FAM135A, FAM13B, FAM168B, FAM178B, FAM184B, FAM186A, FAM78A, FAM89A, FANCE, FANCI, FANK1, FAR1, FAR2, FARP1, FAS, FASTKD2, FASTKD3, FASTKD4, FAT2, FBLN1, FBN2, FBRSL1, FBXO21, FBXO24, FBXO28, FBXO47, FBXW2, FCAMR, FCRL5, FCRLB, FCSK, FER1L5, FEZF2, FGA, FGF13, FGF18, FGFR2, FGFR4, FGL2, FHIP1B, FHL3, FIGN, FIRRM, FJX1, FKBP6, FKBP9, FLNA, FLOT2, FLRT3, FLT4, FLVCR1, FLVCR2, FMO2, FMO4, FNBP4, FNDC3B, FNDC7, FNIP1, FOSB, FOXB2, FOXD4L1, FOXJ2, FOXO3, FOXP1, FPGS, FRAS1, FREM1, FRMPD1, FRRS1L, FRYL, FSIP1, FST, FTMT, FTSJ3, FUBP1, FYCO1, FZD3, GABARAP, GABRQ, GALNT14, GALNT16, GALNT3, GAPVD1, GARIN4, GARIN5B, GAS7, GATM, GBA1, GBP1, GBP7, GCC2, GCNT1, GEN1, GFM2, GFPT1, GIGYF1, GIGYF2, GIT2, GLI2, GLIPR1, GLYR1, GNAQ, GNE, GNL3L, GNPAT, GOLGA4, GOLGA5, GOLT1B, GOT1, GP1BA, GPAM, GPBP1L1, GPC5, GPHN, GPR107, GPR108, GPR137B, GPR26, GPR33, GPR37, GPRC5B, GPRC5C, GPRIN1, GPS1, GPSM1, GPX6, GRAMD2A, GRB10, GRID2IP, GRIK2, GRIN1, GRIN2A, GRIP1, GRIP2, GRK4, GRK7, GRM2, GRSF1, GRTP1, GSAP, GSE1, GTF2H1, GTF3C2, GUCY2D, H2AP, H6PD, HAPLN4, HAUS3, HCFC1, HCRTR2, HDAC7, HDGF, HDLBP, HEATR5A, HECTD1, HECTD3, HECTD4, HECW1, HEG1, HEPACAM, HERC1, HERC2, HERPUD1, HERPUD2, HEXD, HGS, HIC1, HIP1, HIRIP3, HLTF, HLX, HMCN1, HMGCS1, HMGXB3, HMMR, HOGA1, HOXD13, HPS3, HPS5, HPSE, HR, HSD11B2, HSD17B7, HSD3B2, HSF1, HSF2, HSP90B1, HSPA12A, HSPA4L, HSPG2, HSPH1, HTR7, HTT, HUWE1, HYCC1, HYCC2, HYDIN, ICE1, ICMT, IDH1, IDS, IFI27L1, IFI35, IFI44, IFIH1, IFT122, IFT140, IFT25, IFT46, IFT56, IGF1R, IGF2R, IGSF1, IGSF10, IK, IL10RA, IL13RA2, IL16, IL17B, IL21R, IL27RA, IL2RB, IL33, IL36R, ILF3, IMPDH1, ING5, INO80, INPP1, INPPL1, INTS15, INTS6L, IPO13, IPO4, IQGAP3, IQSEC2, IRF2, IRF2BP1, IRF4, IRGC, IRS1, IRX2, IRX4, ITGA1, ITGA11, ITGAD, ITGAX, ITGB4, ITIH2, ITIH6, ITPR1, ITPR2, ITPR3, ITSN2, IZUMO2, JAG2, JAKMIP1, JAKMIP3, JAM3, JAZF1, JCAD, JHY, JSRP1, KASH5, KAT6B, KATNB1, KBTBD12, KCNA4, KCNB2, KCNC4, KCND3, KCNH3, KCNJ1, KCNJ16, KCNJ9, KCNK13, KCNK17, KCNMA1, KCNN2, KCNQ2, KCNT2, KCNV2, KCTD2, KCTD3, KDF1, KDM2A, KDM3B, KDM4C, KDM5B, KHDC4, KIAA0408, KIAA1217, KIF14, KIF20B, KIF2C, KIF5A, KIF5B, KIF7, KIFAP3, KIFC3, KIRREL1, KIT, KLC1, KLC4, KLHL10, KLHL41, KLKB1, KMT2B, KMT2C, KMT5B, KNOP1, KNTC1, KRT27, KRT5, KRT74, KRT80, KRTAP12-4, KRTAP15-1, KRTAP5-5, KSR1, KSR2, KTN1, KYAT1, L3MBTL3, LAG3, LAMA1, LAMA3, LAMA5, LAMB2, LAMC2, LAMC3, LANCL1, LAP3, LBR, LCK, LCMT1, LDHAL6B, LEF1, LETM2, LGI2, LGI4, LIG1, LIMA1, LINGO2, LIPC, LIPE, LIPI, LKAAEAR1, LMAN1, LMBRD1, LMF1, LMNA, LMOD1, LMOD2, LMTK3, LMX1B, LNPEP, LOXHD1, LOXL2, LPIN1, LRIF1, LRIT3, LRP1, LRP1B, LRP2, LRP6, LRRC15, LRRC17, LRRC31, LRRC32, LRRC4, LRRC56, LRRC59, LRRC70, LRRC8A, LRTM3, LSS, LTBP2, LTBP3, LUC7L3, LYN, LYPD6, LYSMD3, LYST, M6PR, MACF1, MACROD1, MAD1L1, MAD2L1BP, MAGEB6, MAGEE1, MAGEH1, MAGI2, MAMDC4, MAP1A, MAP2K1, MAP2K3, MAP2K4, MAP2K7, MAP3K10, MAP7D3, MAPK10, MAPK8IP3, MAPKBP1, MAPRE2, MARK2, MASP2, MAST3, MATN2, MB21D2, MC4R, MCC, MCM10, MCM9, MCMBP, MDFI, MDFIC, MDM2, MDN1, MECOM, MED12, MED15, MED23, MED24, MED25, MEGF8, MEIS1, MEPCE, MET, METTL13, METTL25B, METTL8, MFAP4, MFGE8, MFSD2A, MGAM, MGAM2, MIB2, MINK1, MKI67, MKRN3, MLH3, MLIP, MLKL, MLLT6, MLX, MMAA, MMEL1, MNT, MNX1, MORC1, MOV10, MOV10L1, MPDZ, MPND, MPP2, MPP7, MRGPRE, MRGPRG, MROH2B, MROH9, MRPL47, MRPS12, MRPS2, MRPS22, MSANTD2, MSH6, MTCH2, MTCL3, MTERF3, MTERF4, MTHFD1, MTMR14, MTMR3, MTNAP1, MTO1, MTPAP, MTRR, MTSS2, MTUS1, MTUS2, MUC1, MUC15, MUC16, MUC19, MUC2, MUC4, MUC5AC, MUC5B, MUSK, MVB12B, MVK, MYBL1, MYCBPAP, MYH14, MYL4, MYLK, MYO15A, MYO15B, MYO19, MYO1C, MYO1E, MYO3A, MYO3B, MYO5B, MYO7A, MYO7B, MYOM2, MYPN, MYSM1, MYT1, N4BP3, NAALADL2, NADSYN1, NAE1, NAGK, NALCN, NANS, NBAS, NBEA, NBEAL2, NCAM2, NCAPD2, NCAPG, NCBP1, NCBP2, NCKAP5, NCKAP5L, NCOA1, NCOA2, NCOA4, NDST1, NDST2, NDUFAB1, NDUFAF5, NDUFAF6, NDUFAF7, NDUFB1, NEB, NEBL, NECAB3, NECTIN1, NECTIN3, NEDD4L, NEIL3, NEK11, NEK8, NEO1, NETO1, NETO2, NEURL3, NF1, NF2, NFATC1, NFATC2, NFIL3, NHERF2, NHLRC1, NHLRC2, NIBAN1, NID1, NIF3L1, NIM1K, NIPSNAP1, NKX2-3, NKX2-5, NLGN3, NLGN4X, NLK, NLRC5, NLRP14, NLRP4, NMBR, NMUR2, NOC4L, NOD1, NOL10, NOL3, NOL9, NOP14, NOP2, NOS1, NOS3, NOTCH1, NOTO, NOXA1, NPAP1, NPEPPS, NPHP3, NPLOC4, NPTX1, NPY1R, NQO1, NR1H2, NR2C2, NR4A3, NRAP, NRG2, NRIP3, NRN1L, NRP1, NRP2, NRXN3, NSD2, NSMF, NT5DC1, NT5DC3, NTRK2, NUDT1, NUDT15, NUDT22, NUFIP2, NUMA1, NUP155, NUP160, NUP188, NUP214, NUP98, NUTM2F, NXF3, NYAP2, OBSCN, OBSL1, OCA2, OCRL, OGA, OGDHL, OGFOD1, OGFR, OGN, OMG, OPRL1, OR13C4, OR1E2, OR2A14, OR2B11, OR2V2, OR4C6, OR56A3, OR56B1, OR5AP2, OR5H15, OR6P1, OR8D4, OR9G4, ORC1, ORM1, OSBPL10, OSBPL11, OSBPL5, OSMR, OTOF, OTOP3, OTOR, OTUD3, OTUD4, OTUD5, OTULINL, OXGR1, P3H2, PACS2, PADI3, PALLD, PALM2AKAP2, PAPOLA, PAPSS2, PARD3, PARD3B, PARP1, PASK, PATL1, PATL2, PAX1, PAX2, PAX4, PAXIP1, PBRM1, PBXIP1, PCDH10, PCDH15, PCDHB2, PCDHB3, PCDHB9, PCDHGA2, PCDHGC3, PCGF6, PCK1, PCLO, PCMTD1, PCSK4, PCSK5, PDC, PDCD6IP, PDE11A, PDE1B, PDE2A, PDE4D, PDE6C, PDE8A, PDHA1, PDIA5, PDP2, PDPR, PDZD9, PDZRN4, PEAR1, PER2, PER3, PEX1, PEX11G, PEX16, PEX7, PFKFB4, PFKM, PFKP, PGAM2, PGAP3, PGGHG, PHACTR4, PHAF1, PHB1, PHC2, PHF20, PHF20L1, PHF21B, PHLDB1, PHTF2, PHYH, PHYHD1, PIEZO1, PIEZO2, PIGU, PIGV, PIK3C3, PIK3CB, PIK3CG, PIK3R6, PIKFYVE, PINK1, PIP4K2C, PIP4P2, PIP5K1C, PITPNM2, PITRM1, PJVK, PKD1, PKD1L1, PKD1L3, PKHD1, PKHD1L1, PKLR, PKNOX1, PKP2, PKP3, PLAU, PLCD1, PLCD3, PLCG1, PLEC, PLEKHA6, PLK1, PLOD1, PLOD3, PLPPR4, PLRG1, PLXNA1, PLXNA2, PLXNA4, PLXNB1, PLXNB3, PLXNC1, PMM1, PMS1, PNMA8A, PNMA8B, PNPLA2, POGK, POLG, POLI, POLK, POLR2E, POLR3A, POMGNT1, PON1, PON3, POU2AF2, POU2F3, PPARGC1A, PPFIBP1, PPFIBP2, PPIL2, PPL, PPM1G, PPM1J, PPM1K, PPP1R12B, PPP1R3C, PPP1R7, PPP2R1A, PPP2R2B, PPP2R5A, PPP2R5C, PPP3R2, PPP6R1, PRB3, PRCC, PRDM15, PRDM2, PRDM4, PRDX2, PRDX3, PREPL, PRICKLE2, PRKAG2, PRKCH, PRKDC, PRP4K, PRPF4, PRPS1, PRRC2C, PRSS1, PRSS54, PSD, PSMA6, PSMC6, PSMD1, PSMD3, PSMD5, PSME3IP1, PSME4, PSPH, PTBP1, PTBP3, PTGER1, PTGER3, PTH1R, PTOV1, PTPN14, PTPN21, PTPN4, PTPRB, PTPRC, PTPRD, PTPRJ, PTPRK, PTPRM, PTPRO, PTPRQ, PTPRU, PUS7, PUSL1, PWWP2B, PXDN, QRFP, QRICH2, QTMAN, R3HCC1L, RAB15, RAB20, RAB21, RAB24, RAB5B, RABGAP1L, RABGEF1, RABL6, RAC2, RAD21, RAD23A, RAD51C, RAD9A, RADX, RAG1, RAI1, RAI14, RALGDS, RALGPS2, RALY, RANBP10, RANBP2, RAP1GDS1, RAPGEF2, RAPGEF6, RASGRF2, RASGRP2, RAX, RBAK, RBBP6, RBBP9, RBL2, RBM19, RBM26, RBM34, RBM44, RBM6, RBMS2, RBPJ, RBSN, RCBTB1, RCE1, RCOR2, REL, RELB, RELN, REPS1, RGL1, RGS1, RGS12, RGS20, RGS22, RHAG, RHOT2, RIC8A, RIPK2, RNF111, RNF150, RNF168, RNF180, RNF182, RNF20, RNF207, RNF213, RNPC3, RNPEP, ROBO1, ROBO3, ROCK1, ROCK2, RORC, RP1L1, RPAP1, RPH3A, RPLP0, RPN2, RPP14, RPRD2, RPS6KA3, RPS6KA4, RPS6KA6, RRAGD, RSPRY1, RSRP1, RTBDN, RTF1, RTL3, RWDD2A, RXRG, RXYLT1, RYR2, RYR3, S100A7, SACM1L, SACS, SAFB, SALL1, SALL4, SAMD15, SAP130, SARS2, SATB2, SBF1, SBF2, SBSPON, SCAF4, SCAI, SCARF2, SCD, SCO1, SCRN1, SEC16A, SEC22C, SEC23IP, SEC31A, SEC61A2, SEC63, SELENON, SELENOP, SELENOV, SEMA3D, SEMA5A, SEMA6B, SENP3, SEPTIN6, SEPTIN8, SERGEF, SERPINA5, SERPINB1, SERPINB2, SERPINF1, SETBP1, SETD1B, SETD5, SETDB1, SEZ6L, SFSWAP, SGCA, SGK2, SGTA, SH2D3A, SH3RF2, SH3TC1, SHANK2, SHC2, SHE, SHISAL2A, SHOX2, SI, SIDT2, SIM2, SIMC1, SIN3B, SIPA1L3, SIRT2, SIRT3, SKAP1, SKI, SKOR2, SLAIN1, SLAIN2, SLC12A6, SLC13A3, SLC15A4, SLC16A2, SLC16A4, SLC1A5, SLC25A22, SLC25A5, SLC27A3, SLC2A10, SLC2A13, SLC35B3, SLC35D2, SLC35G6, SLC36A4, SLC37A2, SLC38A2, SLC38A7, SLC39A6, SLC45A1, SLC4A4, SLC51A, SLC5A10, SLC5A11, SLC5A2, SLC5A5, SLC67A2, SLC6A13, SLC6A19, SLC6A20, SLC71A1, SLC7A10, SLC7A8, SLC8A2, SLC9A4, SLC9C1, SLCO4A1, SLCO5A1, SLCO6A1, SLFN12, SLIT2, SLITRK1, SLITRK2, SLITRK4, SLTM, SMAD2, SMAD9, SMARCA1, SMARCA4, SMARCAD1, SMARCC2, SMC3, SMCHD1, SMG1, SMPD1, SMPD4, SMYD3, SNAPC4, SND1, SNED1, SNRNP35, SNRPG, SNTA1, SNX5, SORBS2, SORBS3, SORL1, SOX6, SP140L, SP8, SPACDR, SPAG17, SPATA13, SPATA18, SPATA2, SPATA25, SPATA31E1, SPATA31G1, SPATS2, SPATS2L, SPEG, SPHKAP, SPOCD1, SPOCK2, SPOP, SPTB, SPTBN4, SPTLC1, SRCIN1, SRGAP3, SRL, SRPK2, SRPRA, SRPRB, SRRM2, SRRM5, ST3GAL5, ST6GALNAC2, ST6GALNAC5, STAB2, STAC2, STAT4, STEAP1, STEAP2, STIM2, STK16, STK32C, STOML2, STOX2, STRA6, STRBP, STRIP2, STX1B, STXBP5, STXBP6, SUDS3, SUGP1, SULF2, SUN3, SUPT5H, SUSD1, SUV39H1, SV2A, SVOP, SYCP2, SYNE1, SYNJ1, SYNM, SYP, SYT17, TAB1, TAB3, TAC4, TACC2, TAF9B, TASOR, TBC1D23, TBC1D31, TBC1D9, TBKBP1, TBX3, TBXT, TCEAL4, TCF4, TCF7L2, TCHH, TCN1, TDG, TEC, TECRL, TECTA, TENM1, TEP1, TESC, TEX261, TFEB, TG, TGFBR3, TGM2, TGS1, THNSL2, THOC5, THOP1, THTPA, TIAM2, TINF2, TJAP1, TJP1, TLCD5, TLE3, TLL2, TLN1, TLX2, TM4SF1, TMC1, TMCO6, TMEM109, TMEM121B, TMEM135, TMEM14A, TMEM161B, TMEM168, TMEM178B, TMEM207, TMEM233, TMEM243, TMEM245, TMEM253, TMEM266, TMEM63A, TMEM87A, TMPRSS15, TMPRSS6, TMTC4, TNFRSF13B, TNFRSF13C, TNKS, TNMD, TNNI2, TNR, TNRC18, TNRC6B, TNRC6C, TNS3, TONSL, TOP2A, TOPBP1, TOR2A, TP53, TP53AIP1, TP53BP2, TP53RK, TP53TG5, TP73, TPBGL, TPM1, TPM2, TPO, TPTE, TPX2, TRAK2, TRANK1, TRAPPC10, TRAPPC11, TRAPPC3, TRDN, TRERF1, TRH, TRIM21, TRIM29, TRIM52, TRIM63, TRIM71, TRIML1, TRIP12, TRIP13, TRIT1, TRPM6, TRPS1, TRPV1, TRPV3, TRPV4, TSC2, TSEN2, TSGA10IP, TSHZ1, TSHZ2, TSNARE1, TSPOAP1, TSPYL5, TTBK1, TTC21A, TTC29, TTC3, TTC7A, TTLL1, TTN, TUBB1, TUBG1, TULP1, TWNK, TXNDC11, TXNRD2, TYR, U2AF2, UACA, UAP1, UBA6, UBAC1, UBALD1, UBAP2L, UBASH3A, UBE2E2, UBE2G2, UBR3, UBR5, UBXN2A, UGP2, UGT1A9, ULBP3, UMODL1, UNC13B, UNC13C, UNC13D, UNC45B, UNC5B, UNC80, UPF1, UPF2, URB2, USB1, USE1, USF2, USH1G, USH2A, USHBP1, USP13, USP15, USP20, USP24, USP26, USP28, USP33, USP34, USP35, USP36, USP48, UTP3, UTRN, UTS2R, VASH2, VCAN, VEGFD, VILL, VIM, VN1R2, VPS13B, VPS13D, VPS33B, VPS45, VPS4B, VPS54, VPS9D1, VWDE, VWF, WAS, WASHC5, WDFY4, WDHD1, WDR12, WDR17, WDR43, WDR64, WDR7, WDR73, WDR90, WEE1, WNK2, WNT10A, WNT3, WNT8A, WRAP73, WSCD1, WWOX, XAB2, XAF1, XIAP, XIRP1, XIRP2, XKR6, XPNPEP2, XPO5, XPO7, XPOT, XPR1, XYLT1, YAE1, YEATS2, YJEFN3, YTHDC2, ZBED5, ZBP1, ZBTB1, ZBTB20, ZBTB34, ZBTB40, ZBTB47, ZBTB7A, ZC3H10, ZC3H14, ZC3H6, ZCCHC7, ZCCHC8, ZCWPW1, ZDHHC18, ZFHX4, ZFPM1, ZFX, ZFYVE1, ZGRF1, ZIC3, ZMIZ1, ZMYM1, ZMYM3, ZMYM4, ZMYND15, ZNF217, ZNF248, ZNF3, ZNF318, ZNF33A, ZNF341, ZNF365, ZNF445, ZNF462, ZNF473, ZNF479, ZNF483, ZNF510, ZNF513, ZNF527, ZNF541, ZNF544, ZNF547, ZNF57, ZNF618, ZNF653, ZNF711, ZNF714, ZNF729, ZNF750, ZNF792, ZNF800, ZNF831, ZNF846, ZNF879, ZSCAN18, ZSWIM2, ZSWIM7, ZXDC
